Source: Rummagene, which extracts columns of genes from supplementary tables. Genes are given as human symbols even where the study used another organism, and not in the table's order.

Genes (190): TACC2 RNF125 NR4A3 NR0B2 GLMP DIO2 ADPRHL1 DYNLL1 SETDB2 C6 SAT1 SNCG FBXO32 KPNA4 PPP1R3C MARCHF7 FAM76B SDS MIF INTS8 MYRIP G2E3 SDF2L1 SMC2 NDUFA3 PDCD10 SLC22A7 ATP5MC1 ALDH4A1 OSGIN1 FKBP5 PFN2 SET FBXO40 ST6GALNAC5 ZBTB16 AP3M1 ATL2 ACOT11 P4HA1 BCL3 LPIN1 PFKFB3 PABPC1 TEX30 BRCA1 DNAJC30 IVNS1ABP JMJD1C TBX15 ABCD3 ZYG11A VRK2 BANF1 DOCK11 MC5R LY96 POLE2 EFNA1 EMP1 RNF24 ADAM12 SBF1 TEAD1 RPL18A ELOB TM2D1 HNMT SAMD9L BMI1 TEX10 KRTCAP2 PDE7A GRHPR ANXA1 DPT ME1 SAA4 MOCS1 SERF1A CIART CYP1A1 GLIPR2 CUTA HSPB1 CIMAP1B UQCC3 GK SNRPE IMPDH1 TTC3 SVIL TNFAIP3 CHORDC1 DPM3 ATP5F1D ALDH1A1 FMN2 COQ10B MRPL52 TSKU TMEM53 TIPARP NAGLU PLIN5 SDC4 SLC4A4 PTK7 MLEC PDP1 MAP2K4 NRG4 RPL29 CD55 KRCC1 PPP1R12B CYRIB PTPN2 HSPH1 DIO1 GOT1 HAT1 PER2 CPA3 MNDA GDPGP1 DNAJA1 MRC1 CP B3GALT1 EMB SH2D4A NME6 HPRT1 CNKSR1 MMD2 PRXL2A APCDD1 H4C4 HSP90AA1 CIDEB ANXA8 FGF10 MYF6 CD52 FAP ITPKA MAGOH CMBL ERP27 SLC25A42 NAXE USP13 PIK3CB FABP5 MBOAT7 CCDC87 TRAPPC2 RPUSD1 CISH EPDR1 WDR46 RNF44 LRRN1 MBD1 AQP4 ALAS1 PRSS23 GNG7 AGBL1 SMTNL1 OBP2A LRRK2 MAFB XPO1 FADS3 CYP39A1 CCDC80 CIB4 GGT6 USP2 FAR1 ID3 MAFF KBTBD12 PFKFB1 SELENBP1 SGK1 ST3GAL5 TBC1D15
Column: OSP4-11-e70058-s007.xlsx-Sheet1-Unnamed_2

Paper: PMC11832301
